Paper: PMC4699210
Source: Rummagene, which extracts columns of genes from supplementary tables. Genes are given as human symbols even where the study used another organism, and not in the table's order.

Column: pone.0144913.s002.xlsx-Variants-Unnamed_18; pone.0144913.s002.xlsx-Variants_W_O_Numts-Unnamed_18; pone.0144913.s002.xlsx-Synonymous-Unnamed_6; pone.0144913.s002.xlsx-S-FrequencySpectrum-Unnamed_4
Caption: quality scores, and putative functional consequences (i.e., predicted amino acid replacements) are described in **S1 Table**  Summary Data for all Bobwhite Mitogenome Variants.(XLSX)  Click here for additional data file
Genes (13): MT-ATP6, MT-ATP8, MT-CO1, MT-CO2, MT-CO3, MT-CYB, MT-ND1, MT-ND2, MT-ND3, MT-ND4, MT-ND4L, MT-ND5, MT-ND6

Column: pone.0144913.s002.xlsx-Non-synonymous-Unnamed_6; pone.0144913.s002.xlsx-NS-FrequencySpectrum-Unnamed_4
Genes (12): MT-ATP6, MT-ATP8, MT-CO1, MT-CO2, MT-CO3, MT-CYB, MT-ND1, MT-ND2, MT-ND3, MT-ND4, MT-ND5, MT-ND6

Column: pone.0144913.s002.xlsx-Heteroplasmic_Sites-Unnamed_17
Genes (7): MT-ATP6, MT-CO1, MT-CO2, MT-CO3, MT-CYB, MT-ND1, MT-ND4

Column: pone.0144913.s002.xlsx-Network_Torso_Variants-Unnamed_4; pone.0144913.s002.xlsx-Fixed_Differences-Unnamed_4
Genes (12): MT-ATP6, MT-ATP8, MT-CO1, MT-CO2, MT-CO3, MT-CYB, MT-ND1, MT-ND2, MT-ND4, MT-ND4L, MT-ND5, MT-ND6
